Paper: PMC3058625
Source: Rummagene, which extracts columns of genes from supplementary tables. Genes are given as human symbols even where the study used another organism, and not in the table's order.

Column: v1.xml-Table_2-Gene
Genes (46): AMOT ARHGEF9 ATP12A CYLC1 DGKK DIAPH2 EXT1 F9 FMR1 G6PD GBE1 GK5 GLRA2 GPC4 GRIA3 HPRT1 IL1RAPL1 KDM5C KLHL13 KLHL4 KPNA4 LUM MAOA MGST3 MSN MYNN NAALADL2 NRK OCRL OGT OPHN1 PABPC5 PDHA1 PGK1 PHKA2 POLA1 PRL SHOX SIAH2 SLC4A7 STAG1 TBXT TIAM1 TIMP1 TMEM47 TNMD

Column: v1.xml-Table_4-Locus
Genes (33): AMOT ARHGEF9 DGKK DIAPH2 F9 FMR1 G6PD GBE1 GK5 GLRA2 GPC4 GRIA3 IL1RAPL1 KLHL13 KLHL4 KPNA4 MAOA MYNN NAALADL2 NRK OCRL OGT OPHN1 PABPC5 PDHA1 PGK1 POLA1 SHOX SIAH2 SLC4A7 TIMP1 TMEM47 TNMD
